Paper: PMC8335887
Source: Rummagene, which extracts columns of genes from supplementary tables. Genes are given as human symbols even where the study used another organism, and not in the table's order.

Column: 12860_2021_Article_378.nxml--Putative_Promoter_regions_Genes
Genes (5): NANOG PAX6 SIX3 POU5F1 RAX
